Paper: PMC11368688 (part 33 of 34)
Source: Rummagene, which extracts columns of genes from supplementary tables. Genes are given as human symbols even where the study used another organism, and not in the table's order.

Column: mmc3.xlsx-RPE_subcellular_localisation-Unnamed_2105
Genes (7): CPSF2 DNAJC3 FHL2 KDM3B MOCS1 MYH10 NDUFB6

Column: mmc3.xlsx-RPE_subcellular_localisation-Unnamed_2106
Genes (7): COL4A2 JAM3 PPA1 RER1 RHOBTB3 RPL31 SMCHD1

Column: mmc3.xlsx-RPE_subcellular_localisation-Unnamed_2107
Genes (7): CUL1 DPP3 GDI2 IKBIP MACROH2A2 RBM4 SLC37A4

Column: mmc3.xlsx-RPE_subcellular_localisation-Unnamed_2108
Genes (7): FASTKD5 H3-7 LMNB2 LONP1 NDUFB8 PCYOX1 STXBP1

Column: mmc3.xlsx-RPE_subcellular_localisation-Unnamed_2109
Genes (7): BSCL2 CKB NAGK NIBAN2 PPM1A PTPRA TARS1

Column: mmc3.xlsx-RPE_subcellular_localisation-Unnamed_2110
Genes (7): CCT2 EIF3B GLO1 MOSPD2 NDUFV2 SLC25A12 STIM1

Column: mmc3.xlsx-RPE_subcellular_localisation-Unnamed_2111
Genes (7): AP1M1 BGN HDAC1 IDH3A MTHFD1L NAP1L4 UBE2Z

Column: mmc3.xlsx-RPE_subcellular_localisation-Unnamed_2112
Genes (7): BNC2 IDH1 MATR3 POLR2E PPIB SCAI SETD3

Column: mmc3.xlsx-RPE_subcellular_localisation-Unnamed_2113
Genes (6): AP2A2 NUDT21 RAB18 SERPINB9 SRC TOP1

Column: mmc3.xlsx-RPE_subcellular_localisation-Unnamed_2114
Genes (6): CYP1B1 GPRC5B MTOR PEF1 PSIP1 SRPRA

Column: mmc3.xlsx-RPE_subcellular_localisation-Unnamed_2115
Genes (7): AIFM2 CRK IDH3B MACF1 PAWR SRSF3 TKT

Column: mmc3.xlsx-RPE_subcellular_localisation-Unnamed_2116
Genes (7): CLTC DUT EFTUD2 FOXK1 GCN1 MAGT1 NDUFA8

Column: mmc3.xlsx-RPE_subcellular_localisation-Unnamed_2117
Genes (6): GLDC MT-ND1 RBM10 SRSF4 STRAP TUBA1A

Column: mmc3.xlsx-RPE_subcellular_localisation-Unnamed_2118
Genes (7): IL33 KRT7 NDUFS1 RCC1 SMC3 UBXN6 ZMYM2

Column: mmc3.xlsx-RPE_subcellular_localisation-Unnamed_2119
Genes (7): DCAF1 DCTN1 GLOD4 H1-10 MYBBP1A RAB14 SH3GLB1

Column: mmc3.xlsx-RPE_subcellular_localisation-Unnamed_2120
Genes (7): ANGPTL4 ATP8A1 CALD1 CASP14 CISD1 H1-5 NCAM1

Column: mmc3.xlsx-RPE_subcellular_localisation-Unnamed_2121
Genes (7): DES GDI1 HYOU1 KIF21A NDUFA12 NDUFA7 NUP58

Column: mmc3.xlsx-RPE_subcellular_localisation-Unnamed_2122
Genes (7): ATP6V1G1 CPPED1 MT-ND4 NDUFB1 POLR2A PPT1 PRDX2

Column: mmc3.xlsx-RPE_subcellular_localisation-Unnamed_2123
Genes (7): ILF2 IQSEC1 KRT16 MAN2B1 RFC1 ROMO1 TMED9

Column: mmc3.xlsx-RPE_subcellular_localisation-Unnamed_2124
Genes (7): CTR9 ECI1 NFS1 PGM2 RAB11FIP1 RCC1L TSPAN14

Column: mmc3.xlsx-RPE_subcellular_localisation-Unnamed_2125
Genes (7): ALDH1A3 C4A CTNNBL1 OGDHL PARP4 SRRM2 SRRT

Column: mmc3.xlsx-RPE_subcellular_localisation-Unnamed_2126
Genes (7): DDB1 FDFT1 KRT19 PRPF4 SYNGR1 TOP2B TP53BP1

Column: mmc3.xlsx-RPE_subcellular_localisation-Unnamed_2127
Genes (7): ADSS1 CLIC4 COG6 HNRNPUL2 NOS1AP PRODH SOD3

Column: mmc3.xlsx-RPE_subcellular_localisation-Unnamed_2128
Genes (7): CD47 HMGCL IGF2BP2 PLPBP POLDIP3 POLR2G PTGES3

Column: mmc3.xlsx-RPE_subcellular_localisation-Unnamed_2129
Genes (7): CD9 GSPT1 HNRNPR LPP LTBP3 MTA1 SLC26A11

Column: mmc3.xlsx-RPE_subcellular_localisation-Unnamed_2130
Genes (7): ANXA11 GALNT2 MYRIP PCSK6 PSME1 RING1 SHMT2

Column: mmc3.xlsx-RPE_subcellular_localisation-Unnamed_2131
Genes (7): AP2B1 BSG FECH GFUS HSPG2 PARP1 TRAPPC1

Column: mmc3.xlsx-RPE_subcellular_localisation-Unnamed_2132
Genes (7): ALG12 HLA-B HSPA4 IARS2 NR2C2 RNMT TAP2

Column: mmc3.xlsx-RPE_subcellular_localisation-Unnamed_2133
Genes (7): ASRGL1 HNRNPDL KRT18 NCBP1 NEXN TGFB2 TMED10

Column: mmc3.xlsx-RPE_subcellular_localisation-Unnamed_2134
Genes (7): FBP2 HNRNPF NCBP3 NENF PARVA PDS5A RBM26

Column: mmc3.xlsx-RPE_subcellular_localisation-Unnamed_2135
Genes (6): HSP90AA1 INSR PADI2 SEMA3B SLC30A1 UBE2L3

Column: mmc3.xlsx-RPE_subcellular_localisation-Unnamed_2136
Genes (7): ACAT2 DCLK2 EPPK1 EXOSC8 NAPRT SDHB SF3B1

Column: mmc3.xlsx-RPE_subcellular_localisation-Unnamed_2137
Genes (7): CPSF1 CROCC HNRNPUL1 NUCKS1 RANBP1 TTC7B TWF2

Column: mmc3.xlsx-RPE_subcellular_localisation-Unnamed_2138
Genes (7): ABR ACSF2 CBX3 CLIC1 CYB5R1 RHBDD1 WASHC4

Column: mmc3.xlsx-RPE_subcellular_localisation-Unnamed_2139
Genes (7): AFDN CERS1 COL4A1 DHX15 LMOD1 MAVS TMEM43

Column: mmc3.xlsx-RPE_subcellular_localisation-Unnamed_2140
Genes (6): CSRP1 HINT1 HIP1 HK1 POGLUT2 XRCC5

Column: mmc3.xlsx-RPE_subcellular_localisation-Unnamed_2141
Genes (6): ACTA2 CDC73 FIP1L1 GPS1 HLA-C RAC3

Column: mmc3.xlsx-RPE_subcellular_localisation-Unnamed_2142
Genes (6): BDH1 HNRNPK RBBP9 RPL6 THOP1 TPR

Column: mmc3.xlsx-RPE_subcellular_localisation-Unnamed_2143
Genes (6): CLYBL FASN ILF3 NME1 RFC4 UTRN

Column: mmc3.xlsx-RPE_subcellular_localisation-Unnamed_2144
Genes (6): DHX16 DHX9 DYNLL1 NDRG1 SOSTDC1 ZFYVE16

Column: mmc3.xlsx-RPE_subcellular_localisation-Unnamed_2145
Genes (6): EPB41L1 HHATL HNRNPA3 PPP1R10 SRP9 VTA1

Column: mmc3.xlsx-RPE_subcellular_localisation-Unnamed_2146
Genes (6): CACYBP GNL1 GPI PDK1 SARNP STX8

Column: mmc3.xlsx-RPE_subcellular_localisation-Unnamed_2147
Genes (6): ANXA1 ATP1B1 DHX30 GNB2 SEC62 STT3A

Column: mmc3.xlsx-RPE_subcellular_localisation-Unnamed_2148
Genes (6): DDR2 EXOSC10 ISYNA1 PRKCB SERPINA3 TMED7

Column: mmc3.xlsx-RPE_subcellular_localisation-Unnamed_2149
Genes (6): CEBPB EPN1 NDUFS2 NME1-NME2 RTN4 XRN2

Column: mmc3.xlsx-RPE_subcellular_localisation-Unnamed_2150
Genes (6): GPX1 NMNAT1 NRF1 PCBP1 PSMF1 UFC1

Column: mmc3.xlsx-RPE_subcellular_localisation-Unnamed_2151
Genes (6): FTL PFDN2 PNPLA6 SF3B3 SNTB2 TSPAN8

Column: mmc3.xlsx-RPE_subcellular_localisation-Unnamed_2152
Genes (6): ALCAM F11R MTDH PICALM SF1 WDR26

Column: mmc3.xlsx-RPE_subcellular_localisation-Unnamed_2153
Genes (6): AASS CDC42EP4 IGSF8 IMPA1 TCOF1 YWHAG

Column: mmc3.xlsx-RPE_subcellular_localisation-Unnamed_2154
Genes (6): AP1G1 DCTN2 RRBP1 SGCD TAGLN2 TBCA

Column: mmc3.xlsx-RPE_subcellular_localisation-Unnamed_2155
Genes (6): ACOT7 G6PD HDGF MAP2K4 NUDT4 UQCRFS1

Column: mmc3.xlsx-RPE_subcellular_localisation-Unnamed_2156
Genes (6): FOLR1 NES RAB33B SLC3A2 STMN1 UBA1

Column: mmc3.xlsx-RPE_subcellular_localisation-Unnamed_2157
Genes (6): EPB41L2 ERGIC1 GBE1 NAXE PPIH RSU1

Column: mmc3.xlsx-RPE_subcellular_localisation-Unnamed_2158
Genes (6): ASPSCR1 ERLIN1 PBXIP1 SLC35B2 SUGT1 UGP2

Column: mmc3.xlsx-RPE_subcellular_localisation-Unnamed_2159
Genes (6): AHNAK COXFA4L2 NUDT16L1 PDCD6IP PMVK TUBB

Column: mmc3.xlsx-RPE_subcellular_localisation-Unnamed_2160
Genes (6): ADAR ATAD1 CKAP4 CNP CTNND2 FKBP7

Column: mmc3.xlsx-RPE_subcellular_localisation-Unnamed_2161
Genes (6): CAV1 ECHS1 JUP MAOB RAMAC STXBP2

Column: mmc3.xlsx-RPE_subcellular_localisation-Unnamed_2162
Genes (6): GATAD2B GBA2 INPP5K PC PDHB SRR

Column: mmc3.xlsx-RPE_subcellular_localisation-Unnamed_2163
Genes (6): CAMK2D NIT2 S100A13 SERPINA1 TBL2 TPM2

Column: mmc3.xlsx-RPE_subcellular_localisation-Unnamed_2164
Genes (6): ACSL4 APRT FHL1 GOLGA2 RPTOR S100A6

Column: mmc3.xlsx-RPE_subcellular_localisation-Unnamed_2165
Genes (6): ATP6AP2 EIF2B1 RPL7 S100A7 SYNPO U2AF2

Column: mmc3.xlsx-RPE_subcellular_localisation-Unnamed_2166
Genes (6): ACTN1 NUP160 RAP1GDS1 RPL13 S100A9 SLC2A1

Column: mmc3.xlsx-RPE_subcellular_localisation-Unnamed_2167
Genes (6): FDXR FLG GANAB GLUL LIG3 ZNF207

Column: mmc3.xlsx-RPE_subcellular_localisation-Unnamed_2168
Genes (6): CAMSAP3 EEF2 PPL PRKCD S100A10 UQCRQ

Column: mmc3.xlsx-RPE_subcellular_localisation-Unnamed_2169
Genes (5): LHPP MAOA MMP14 NDUFA5 TGFB1I1

Column: mmc3.xlsx-RPE_subcellular_localisation-Unnamed_2170
Genes (6): ATAD3A GYG1 PODN SIN3A SNX27 VAPB

Column: mmc3.xlsx-RPE_subcellular_localisation-Unnamed_2171
Genes (6): BCKDK BUB3 DBNL KRT17 OSTF1 PCNA

Column: mmc3.xlsx-RPE_subcellular_localisation-Unnamed_2172
Genes (6): ALDOA ANP32A ASH2L ECHDC3 GPD2 HTRA1

Column: mmc3.xlsx-RPE_subcellular_localisation-Unnamed_2173
Genes (6): ACOT9 GMPPB KTN1 PPP2R5D PTPN11 SEC63

Column: mmc3.xlsx-RPE_subcellular_localisation-Unnamed_2174
Genes (5): AGRN MVP PTN RPL37A RTN4IP1

Column: mmc3.xlsx-RPE_subcellular_localisation-Unnamed_2175
Genes (6): CHCHD2 CLTB PRNP RPRD2 SRPRB TUBB4B

Column: mmc3.xlsx-RPE_subcellular_localisation-Unnamed_2176
Genes (6): ACO1 ASPH ERO1A HNRNPA1 NSFL1C TIAL1

Column: mmc3.xlsx-RPE_subcellular_localisation-Unnamed_2177
Genes (6): CAST DPYSL2 PAK1IP1 PALM PARK7 SV2A

Column: mmc3.xlsx-RPE_subcellular_localisation-Unnamed_2178
Genes (6): HCFC1 IPO7 NDUFA6 SUMF2 UFL1 YWHAZ

Column: mmc3.xlsx-RPE_subcellular_localisation-Unnamed_2179
Genes (6): ADNP DSP EFEMP2 GFM1 PEX11B PRDX6

Column: mmc3.xlsx-RPE_subcellular_localisation-Unnamed_2180
Genes (6): BANF1 DDX39B NCCRP1 PDHA1 PHGDH SUCLG2

Column: mmc3.xlsx-RPE_subcellular_localisation-Unnamed_2181
Genes (6): ABHD14B ACBD5 BCAS2 NDUFB6 NUP43 SART1

Column: mmc3.xlsx-RPE_subcellular_localisation-Unnamed_2182
Genes (6): DKC1 FLNB KRT6A MYH11 PSMC5 SNRPD2

Column: mmc3.xlsx-RPE_subcellular_localisation-Unnamed_2183
Genes (6): ATP5PB HLA-A NUP93 PYCR2 RHOBTB3 TFAM

Column: mmc3.xlsx-RPE_subcellular_localisation-Unnamed_2184
Genes (6): ATP6AP1 CCAR2 GDI2 HSD17B4 KRT77 TMEM106B

Column: mmc3.xlsx-RPE_subcellular_localisation-Unnamed_2185
Genes (6): DDX23 FASTKD5 ILK PDK2 PPM1G RBM15

Column: mmc3.xlsx-RPE_subcellular_localisation-Unnamed_2186
Genes (6): ALYREF DDX17 DNASE1L1 KRT2 MOSPD2 PLD1

Column: mmc3.xlsx-RPE_subcellular_localisation-Unnamed_2187
Genes (6): CSRP2 FERMT2 FLNA LRPAP1 NAP1L4 SMU1

Column: mmc3.xlsx-RPE_subcellular_localisation-Unnamed_2188
Genes (6): ACTR1A BNC2 DDX41 GNAI1 PAFAH1B1 RPL4

Column: mmc3.xlsx-RPE_subcellular_localisation-Unnamed_2189
Genes (6): COX7A2 EPB41L3 MPST MTX3 RBM14 SERPINB9

Column: mmc3.xlsx-RPE_subcellular_localisation-Unnamed_2190
Genes (6): COL11A1 CTBP2 DEK PSIP1 SRP19 YIF1B

Column: mmc3.xlsx-RPE_subcellular_localisation-Unnamed_2191
Genes (6): ERMN IDH3B MCCC2 PALLD SLC30A7 TLCD3A

Column: mmc3.xlsx-RPE_subcellular_localisation-Unnamed_2192
Genes (6): CNN3 CSPG4 DPYSL3 DUT ERBIN PLAA

Column: mmc3.xlsx-RPE_subcellular_localisation-Unnamed_2193
Genes (6): ABCD3 ACAD9 GLDC HAGH PPA2 SPCS3

Column: mmc3.xlsx-RPE_subcellular_localisation-Unnamed_2194
Genes (6): AKAP8L IL33 NSDHL PRELP USP39 WDR1

Column: mmc3.xlsx-RPE_subcellular_localisation-Unnamed_2195
Genes (6): HNRNPD MYBBP1A PSPC1 PTK2B RPL30 TMED5

Column: mmc3.xlsx-RPE_subcellular_localisation-Unnamed_2196
Genes (6): ABCA2 ATP8A1 GBP1 NFIX PRKDC UBE2V2

Column: mmc3.xlsx-RPE_subcellular_localisation-Unnamed_2197
Genes (6): CTNNB1 DGLUCY LMBRD1 LSS NUP58 PFAS

Column: mmc3.xlsx-RPE_subcellular_localisation-Unnamed_2198
Genes (6): CPPED1 CTBS H1-0 KHDRBS1 RNASE1 UBR5

Column: mmc3.xlsx-RPE_subcellular_localisation-Unnamed_2199
Genes (6): ARID1B CYRIB FUBP1 PDS5B RFC1 TM9SF4

Column: mmc3.xlsx-RPE_subcellular_localisation-Unnamed_2200
Genes (6): ACADM CD46 KHSRP PGM2 PLCD1 PTMA

Column: mmc3.xlsx-RPE_subcellular_localisation-Unnamed_2201
Genes (6): DDT HDAC2 PARP4 PGAM1 TPM4 TSFM

Column: mmc3.xlsx-RPE_subcellular_localisation-Unnamed_2202
Genes (6): AGPAT4 CAMK2A EPB41 PGM1 TP53BP1 UQCRB

Column: mmc3.xlsx-RPE_subcellular_localisation-Unnamed_2203
Genes (6): CPSF7 CST3 GNAS HEPH PAK2 SOD3

Column: mmc3.xlsx-RPE_subcellular_localisation-Unnamed_2204
Genes (6): API5 ARFGAP1 IGF2BP2 PPME1 SLC35F6 SMARCA1

Column: mmc3.xlsx-RPE_subcellular_localisation-Unnamed_2205
Genes (6): ALDH5A1 CAPN1 FSCN1 GSTP1 PFKM PLPP3

Column: mmc3.xlsx-RPE_subcellular_localisation-Unnamed_2206
Genes (5): ALDH3A2 CD9 DHCR24 TAGLN TOLLIP

Column: mmc3.xlsx-RPE_subcellular_localisation-Unnamed_2207
Genes (6): CDC5L CRAT FECH LCMT1 RPL21 SPTBN2

Column: mmc3.xlsx-RPE_subcellular_localisation-Unnamed_2208
Genes (6): ALKBH5 ANXA2 CFL1 CLU COA7 RNMT

Column: mmc3.xlsx-RPE_subcellular_localisation-Unnamed_2209
Genes (6): ABCC1 CKAP5 GPX4 HSP90AB1 KRT18 PRPF3

Column: mmc3.xlsx-RPE_subcellular_localisation-Unnamed_2210
Genes (6): CRYAB DPP7 EXOSC4 IFITM3 MAGI2 NCBP3

Column: mmc3.xlsx-RPE_subcellular_localisation-Unnamed_2211
Genes (5): CSTF3 DPM1 EIF4G2 ETFB SEH1L

Column: mmc3.xlsx-RPE_subcellular_localisation-Unnamed_2212
Genes (6): AGPAT2 DDX3X EXOSC8 NDUFV3 RNH1 TLN1

Column: mmc3.xlsx-RPE_subcellular_localisation-Unnamed_2213
Genes (6): NUP98 PKP4 PMPCA SIRPA TAP1 TPD52L1

Column: mmc3.xlsx-RPE_subcellular_localisation-Unnamed_2214
Genes (6): CRKL EPS15 FKBP1A HNRNPA0 HNRNPUL1 SERPINH1

Column: mmc3.xlsx-RPE_subcellular_localisation-Unnamed_2215
Genes (6): ANXA6 COL5A1 DVL3 KDM1A PAFAH1B2 RHBDD1

Column: mmc3.xlsx-RPE_subcellular_localisation-Unnamed_2216
Genes (6): AFDN AK5 ARGLU1 EPS8L2 SARDH UBE2N

Column: mmc3.xlsx-RPE_subcellular_localisation-Unnamed_2217
Genes (6): CELF1 CMPK1 COLEC12 SCD5 THRAP3 XRCC5

Column: mmc3.xlsx-RPE_subcellular_localisation-Unnamed_2218
Genes (6): ARFGEF2 BAIAP2 GPS1 HNRNPA2B1 NXF1 UBAC2

Column: mmc3.xlsx-RPE_subcellular_localisation-Unnamed_2219
Genes (6): BDH1 ENO2 FN1 SNU13 SURF4 USP9X

Column: mmc3.xlsx-RPE_subcellular_localisation-Unnamed_2220
Genes (6): BIN1 GTF3C5 MDH1 PIP4K2C RFC4 SUN1

Column: mmc3.xlsx-RPE_subcellular_localisation-Unnamed_2221
Genes (6): ACSS1 DYNLL1 GHITM GPAA1 NCOR2 PGAM5

Column: mmc3.xlsx-RPE_subcellular_localisation-Unnamed_2222
Genes (6): CDK5RAP3 GTF3C4 HNRNPA3 MYEF2 TFIP11 WARS1

Column: mmc3.xlsx-RPE_subcellular_localisation-Unnamed_2223
Genes (6): EXOSC2 FKBP9 IFI30 PDK1 SNRNP200 SYT17

Column: mmc3.xlsx-RPE_subcellular_localisation-Unnamed_2224
Genes (6): AGK CHERP P4HA2 PLXND1 POLR1C STT3A

Column: mmc3.xlsx-RPE_subcellular_localisation-Unnamed_2225
Genes (6): ASS1 COL18A1 CYC1 KDSR ME3 SERPINA3

Column: mmc3.xlsx-RPE_subcellular_localisation-Unnamed_2226
Genes (6): DHCR7 ELAVL1 FKBP10 NME1-NME2 PCDH7 SET

Column: mmc3.xlsx-RPE_subcellular_localisation-Unnamed_2227
Genes (6): CPNE1 FNDC3A NRF1 SAR1B SPTAN1 TBCD

Column: mmc3.xlsx-RPE_subcellular_localisation-Unnamed_2228
Genes (6): CAND1 CNPY3 MARK2 PICALM SORBS2 SSR4

Column: mmc3.xlsx-RPE_subcellular_localisation-Unnamed_2229
Genes (6): AASS ANXA7 DAG1 NUCB1 PLEKHA7 TCP1

Column: mmc3.xlsx-RPE_subcellular_localisation-Unnamed_2230
Genes (6): C2CD5 GLS MYO7A NDUFS5 PLXNA1 SLC17A5

Column: mmc3.xlsx-RPE_subcellular_localisation-Unnamed_2231
Genes (6): AP1G1 BCAT1 CSTF2 GYS1 PDLIM7 PRPF40A

Column: mmc3.xlsx-RPE_subcellular_localisation-Unnamed_2232
Genes (6): CELF2 FUBP3 G6PD PLS3 SF3A3 SMPD4

Column: mmc3.xlsx-RPE_subcellular_localisation-Unnamed_2233
Genes (6): ADD3 HYDIN SSB SUDS3 TSPAN6 TUBB6

Column: mmc3.xlsx-RPE_subcellular_localisation-Unnamed_2234
Genes (6): ADPRS FHL2 FOLR1 GTF3C1 NUP153 SF3B2

Column: mmc3.xlsx-RPE_subcellular_localisation-Unnamed_2235
Genes (6): ERGIC1 FDPS MOCS1 OTUB1 RBM4 SHMT1

Column: mmc3.xlsx-RPE_subcellular_localisation-Unnamed_2236
Genes (6): ATP1A3 HNRNPH1 PCYOX1 PPA1 RAP2B SLC35B2

Column: mmc3.xlsx-RPE_subcellular_localisation-Unnamed_2237
Genes (6): COXFA4L2 CREB1 HVCN1 MACROH2A2 SUPT6H USO1

Column: mmc3.xlsx-RPE_subcellular_localisation-Unnamed_2238
Genes (6): CNP CYBRD1 GOLGA4 PAFAH1B3 RBM17 STXBP1

Column: mmc3.xlsx-RPE_subcellular_localisation-Unnamed_2239
Genes (6): AP1S2 JUP NIBAN2 PRMT5 PTBP1 SLC25A12

Column: mmc3.xlsx-RPE_subcellular_localisation-Unnamed_2240
Genes (6): BASP1 CTSV IGF2R ITPRID2 PC PGK1

Column: mmc3.xlsx-RPE_subcellular_localisation-Unnamed_2241
Genes (6): GLO1 LIMS1 NIT2 SCRIB SCRN1 UGDH

Column: mmc3.xlsx-RPE_subcellular_localisation-Unnamed_2242
Genes (6): AP1M1 CHD4 FHL1 HDAC1 NUDC SLC25A10

Column: mmc3.xlsx-RPE_subcellular_localisation-Unnamed_2243
Genes (6): CAVIN1 IDH1 LSM14A RCN2 SCAI SYNPO

Column: mmc3.xlsx-RPE_subcellular_localisation-Unnamed_2244
Genes (5): ACTN1 DCTD DIPK2A RPL18 SRC

Column: mmc3.xlsx-RPE_subcellular_localisation-Unnamed_2245
Genes (6): ANK2 DNM1L PEF1 PKM TKT ZNF207

Column: mmc3.xlsx-RPE_subcellular_localisation-Unnamed_2246
Genes (6): DYNLRB1 EFTUD2 HSPA2 KRT8 SRSF3 TUBB3

Column: mmc3.xlsx-RPE_subcellular_localisation-Unnamed_2247
Genes (6): FARSA NDUFA8 PRKCD SFPQ STRAP TWF1

Column: mmc3.xlsx-RPE_subcellular_localisation-Unnamed_2248
Genes (6): ALDH6A1 GFPT1 KRT80 NDUFS1 NPEPPS SRSF4

Column: mmc3.xlsx-RPE_subcellular_localisation-Unnamed_2249
Genes (6): CTNNAL1 DCAF1 ERGIC3 ERH RCC1 TGFB1I1

Column: mmc3.xlsx-RPE_subcellular_localisation-Unnamed_2250
Genes (6): ARID1A FXR1 HNRNPC RAB14 SIN3A TMX1

Column: mmc3.xlsx-RPE_subcellular_localisation-Unnamed_2251
Genes (6): AP1B1 BCKDK NUMB PPT1 SMPDL3B TALDO1

Column: mmc3.xlsx-RPE_subcellular_localisation-Unnamed_2252
Genes (6): CISD1 DAAM1 MAN2B1 PITPNB RAD23B SRP54

Column: mmc3.xlsx-RPE_subcellular_localisation-Unnamed_2253
Genes (6): ALDOA DES ISCA2 PXMP2 SMARCA4 TMCC2

Column: mmc3.xlsx-RPE_subcellular_localisation-Unnamed_2254
Genes (6): ATP6V1G1 GMPR2 GNL3 KTN1 LLGL1 SYNE2

Column: mmc3.xlsx-RPE_subcellular_localisation-Unnamed_2255
Genes (6): COX4I1 IMPDH2 MVP ROMO1 TES TSPAN14

Column: mmc3.xlsx-RPE_subcellular_localisation-Unnamed_2256
Genes (6): ANKFY1 CHCHD2 CRMP1 IK NFS1 TPM1

Column: mmc3.xlsx-RPE_subcellular_localisation-Unnamed_2257
Genes (6): C4A ERO1A OGDHL PTPRM TACC1 ZC3HC1

Column: mmc3.xlsx-RPE_subcellular_localisation-Unnamed_2258
Genes (6): CAST HNRNPAB PRPF4 SEC22B SLC16A8 TOP2B

Column: mmc3.xlsx-RPE_subcellular_localisation-Unnamed_2259
Genes (6): CLIC4 NFIC RPL26 SLC25A22 WTAP YWHAZ

Column: mmc3.xlsx-RPE_subcellular_localisation-Unnamed_2260
Genes (6): ADNP CDK11B COG6 HMGCL RPLP2 WDR5

Column: mmc3.xlsx-RPE_subcellular_localisation-Unnamed_2261
Genes (6): ACTL6A DDX39B DDX42 HBA1 HNRNPR STIP1

Column: mmc3.xlsx-RPE_subcellular_localisation-Unnamed_2262
Genes (6): ACBD5 EDC4 NDUFV1 POLDIP3 RING1 RPL27

Column: mmc3.xlsx-RPE_subcellular_localisation-Unnamed_2263
Genes (6): ANXA11 AP2A1 GALK1 GLYR1 HSPG2 MYH11

Column: mmc3.xlsx-RPE_subcellular_localisation-Unnamed_2264
Genes (6): HLA-B ITM2C NAE1 PGM5 PRKCSH TAP2

Column: mmc3.xlsx-RPE_subcellular_localisation-Unnamed_2265
Genes (6): GFAP HLA-A HMGA1 KIRREL1 NCBP1 PDIA5

Column: mmc3.xlsx-RPE_subcellular_localisation-Unnamed_2266
Genes (6): ASRGL1 FBP2 LSM4 MYOF RPS8 SMC1A

Column: mmc3.xlsx-RPE_subcellular_localisation-Unnamed_2267
Genes (6): EWSR1 MYH14 PADI2 PLEC TMEM106B XRCC6

Column: mmc3.xlsx-RPE_subcellular_localisation-Unnamed_2268
Genes (6): HNRNPF ILK NUP214 SDHB SLC35E1 SMARCE1

Column: mmc3.xlsx-RPE_subcellular_localisation-Unnamed_2269
Genes (6): ATP6V1H CROCC DDX17 NUP62 PRPF31 UBE2L3

Column: mmc3.xlsx-RPE_subcellular_localisation-Unnamed_2270
Genes (6): CLIC1 FARP1 GTF3C2 NAPRT SMU1 ZYX

Column: mmc3.xlsx-RPE_subcellular_localisation-Unnamed_2271
Genes (6): COL4A1 MYO1C MYO1D PAFAH1B1 RANBP1 SARS2

Column: mmc3.xlsx-RPE_subcellular_localisation-Unnamed_2272
Genes (6): ACSF2 MPST P2RX4 POGLUT2 PPP2R1A SELENOW

Column: mmc3.xlsx-RPE_subcellular_localisation-Unnamed_2273
Genes (6): AHNAK2 COL12A1 DEK H6PD HLA-C MAVS

Column: mmc3.xlsx-RPE_subcellular_localisation-Unnamed_2274
Genes (6): DNAJC3 HK1 HNRNPK LASP1 PLAA TFRC

Column: mmc3.xlsx-RPE_subcellular_localisation-Unnamed_2275
Genes (6): ACTA2 CLYBL HAGH HNRNPM MAP4 RER1

Column: mmc3.xlsx-RPE_subcellular_localisation-Unnamed_2276
Genes (6): AKAP8L CUX1 DHX16 ILF3 SLC37A4 WDR33

Column: mmc3.xlsx-RPE_subcellular_localisation-Unnamed_2277
Genes (6): FBN1 MSN NAGK NDRG1 PPP1R10 PTK2B

Column: mmc3.xlsx-RPE_subcellular_localisation-Unnamed_2278
Genes (6): ATP2B2 CNDP2 GNL1 GPI NFIX STIM1

Column: mmc3.xlsx-RPE_subcellular_localisation-Unnamed_2279
Genes (6): ANXA1 LSS MTHFD1L RAB5B SRSF7 TBL1XR1

Column: mmc3.xlsx-RPE_subcellular_localisation-Unnamed_2280
Genes (6): DHX30 EXOSC10 MBP MYLK PTPMT1 RAB18

Column: mmc3.xlsx-RPE_subcellular_localisation-Unnamed_2281
Genes (6): CYP1B1 GATAD2A PPP1CA TM9SF4 TMED7 XRN2

Column: mmc3.xlsx-RPE_subcellular_localisation-Unnamed_2282
Genes (6): EPN1 KHSRP MYH10 NMNAT1 PPP1R9B SRRM1

Column: mmc3.xlsx-RPE_subcellular_localisation-Unnamed_2283
Genes (6): CAMK2A CLSTN1 COL4A2 EIF4A2 GNAZ GPX1

Column: mmc3.xlsx-RPE_subcellular_localisation-Unnamed_2284
Genes (6): AIFM2 CST3 DPP3 FTL KDM3B PNPLA6

Column: mmc3.xlsx-RPE_subcellular_localisation-Unnamed_2285
Genes (6): EHD1 LONP1 PPME1 SF1 SMCHD1 WDR26

Column: mmc3.xlsx-RPE_subcellular_localisation-Unnamed_2286
Genes (6): BSCL2 CLTC CUL1 GSTP1 RFC5 TCOF1

Column: mmc3.xlsx-RPE_subcellular_localisation-Unnamed_2288
Genes (6): ACOT7 GBE1 LCMT1 PPM1A UBE2Z ZMYM2

Column: mmc3.xlsx-RPE_subcellular_localisation-Unnamed_2289
Genes (6): ALKBH5 ERLIN1 MATR3 NDUFV2 SH3GLB1 SLC3A2

Column: mmc3.xlsx-RPE_subcellular_localisation-Unnamed_2290
Genes (6): BGN IFITM3 NCAM1 PDCD6IP RSU1 TOP1

Column: mmc3.xlsx-RPE_subcellular_localisation-Unnamed_2291
Genes (6): HYOU1 MBD3 MTOR SEH1L SETD3 SUGT1

Column: mmc3.xlsx-RPE_subcellular_localisation-Unnamed_2292
Genes (6): AHNAK AP2A2 DDX3X FKBP7 MACF1 PDLIM5

Column: mmc3.xlsx-RPE_subcellular_localisation-Unnamed_2293
Genes (6): CKAP4 MAGT1 RCC1L SIRPA SRPRA STXBP2

Column: mmc3.xlsx-RPE_subcellular_localisation-Unnamed_2294
Genes (6): FDFT1 FKBP1A MAOB MT-ND1 PAWR RCOR3

Column: mmc3.xlsx-RPE_subcellular_localisation-Unnamed_2295
Genes (6): GBA2 INPP5K KDM1A NOG PRODH SMC3

Column: mmc3.xlsx-RPE_subcellular_localisation-Unnamed_2296
Genes (6): ARGLU1 FOXK1 IPO9 SERPINA1 SNX12 TPM2

Column: mmc3.xlsx-RPE_subcellular_localisation-Unnamed_2297
Genes (6): APRT COLEC12 DCTN1 GOLGA2 PTGES3 RBM10

Column: mmc3.xlsx-RPE_subcellular_localisation-Unnamed_2298
Genes (6): ATP6AP2 CALD1 KRT7 LPP SLC2A1 UBAC2

Column: mmc3.xlsx-RPE_subcellular_localisation-Unnamed_2299
Genes (6): FDXR H1-10 KIF21A NUP160 PCSK6 SNU13

Column: mmc3.xlsx-RPE_subcellular_localisation-Unnamed_2300
Genes (6): AP2B1 DDX46 H1-5 LIG3 MT-ND4 SUN1

Column: mmc3.xlsx-RPE_subcellular_localisation-Unnamed_2301
Genes (6): ILF2 NCOR2 NDUFA12 TRA2B UQCRQ ZCCHC3

Column: mmc3.xlsx-RPE_subcellular_localisation-Unnamed_2302
Genes (5): CTR9 NDUFA5 NDUFB1 PACSIN1 TRIOBP

Column: mmc3.xlsx-RPE_subcellular_localisation-Unnamed_2303
Genes (6): ATAD3A CTNNBL1 SEMA3B TFIP11 TMED9 VAPB

Column: mmc3.xlsx-RPE_subcellular_localisation-Unnamed_2304
Genes (6): DBNL IFI30 PCNA QKI RAB11FIP1 SERPINB6

Column: mmc3.xlsx-RPE_subcellular_localisation-Unnamed_2305
Genes (6): ANP32A ECHDC3 EPHB3 KRT19 P4HA2 WASHC4

Column: mmc3.xlsx-RPE_subcellular_localisation-Unnamed_2306
Genes (6): ACOT9 ALDH1A3 KIF2A NOS1AP PPP2R5D SRCIN1

Column: mmc3.xlsx-RPE_subcellular_localisation-Unnamed_2307
Genes (6): AGRN CD47 CERS1 KDSR SRPRB SYNGR1

Column: mmc3.xlsx-RPE_subcellular_localisation-Unnamed_2308
Genes (5): ADSS1 ELAVL1 NSFL1C PRNP SLC26A11

Column: mmc3.xlsx-RPE_subcellular_localisation-Unnamed_2309
Genes (5): ADSS2 ASPH CYP2U1 TAPT1 U2SURP

Column: mmc3.xlsx-RPE_subcellular_localisation-Unnamed_2310
Genes (5): GALNT2 PAK1IP1 PARK7 PLPBP SAR1B

Column: mmc3.xlsx-RPE_subcellular_localisation-Unnamed_2311
Genes (5): GUK1 IPO7 MARK2 MTA1 NDUFA6

Column: mmc3.xlsx-RPE_subcellular_localisation-Unnamed_2312
Genes (5): DSP GFM1 NUCB1 PARP1 SHMT2

Column: mmc3.xlsx-RPE_subcellular_localisation-Unnamed_2313
Genes (5): BSG IARS2 MYO7A PDHA1 SUCLG2

Column: mmc3.xlsx-RPE_subcellular_localisation-Unnamed_2314
Genes (5): ALG12 NDUFB6 NUDT5 PRPF40A TGFB2

Column: mmc3.xlsx-RPE_subcellular_localisation-Unnamed_2315
Genes (5): CMTM4 KRT6A NENF POR SMPD4

Column: mmc3.xlsx-RPE_subcellular_localisation-Unnamed_2316
Genes (5): ABHD14B NEXN RHOBTB3 SLC30A1 SSB

Column: mmc3.xlsx-RPE_subcellular_localisation-Unnamed_2317
Genes (5): ACAT2 FHL2 GDI2 PARVA ZMYND8

Column: mmc3.xlsx-RPE_subcellular_localisation-Unnamed_2318
Genes (5): FASTKD5 HSP90AA1 NUCKS1 RPL31 SRSF10

Column: mmc3.xlsx-RPE_subcellular_localisation-Unnamed_2319
Genes (5): CYB5R1 FLNB PTPRA RBM4 SF3B1

Column: mmc3.xlsx-RPE_subcellular_localisation-Unnamed_2320
Genes (5): LMOD1 MOSPD2 PCYOX1 TFAM TTC7B

Column: mmc3.xlsx-RPE_subcellular_localisation-Unnamed_2321
Genes (5): CBX3 CREB1 CSRP1 HSD17B4 NAP1L4

Column: mmc3.xlsx-RPE_subcellular_localisation-Unnamed_2322
Genes (5): BNC2 DHX15 PCMT1 PDK2 RBM17

Column: mmc3.xlsx-RPE_subcellular_localisation-Unnamed_2323
Genes (5): ALYREF CDC73 HIP1 SERPINB9 SLC25A12

Column: mmc3.xlsx-RPE_subcellular_localisation-Unnamed_2324
Genes (5): FIP1L1 ITPRID2 LRPAP1 PSIP1 TPR

Column: mmc3.xlsx-RPE_subcellular_localisation-Unnamed_2325
Genes (5): CLPTM1 DDX41 IDH3B NIBAN1 SCRN1

Column: mmc3.xlsx-RPE_subcellular_localisation-Unnamed_2326
Genes (5): AP1M1 DUT MACROH2A1 NME1 UTRN

Column: mmc3.xlsx-RPE_subcellular_localisation-Unnamed_2327
Genes (5): DHX9 GLDC IDH1 MTX3 ZFYVE16

Column: mmc3.xlsx-RPE_subcellular_localisation-Unnamed_2330
Genes (5): ATP8A1 DDR2 PALLD SEC62 TKT

Column: mmc3.xlsx-RPE_subcellular_localisation-Unnamed_2331
Genes (5): EFTUD2 ERBIN ISYNA1 NDUFS2 NUP58

Column: mmc3.xlsx-RPE_subcellular_localisation-Unnamed_2332
Genes (5): CDKN2AIP CPPED1 PFDN2 RTN4 STRAP

Column: mmc3.xlsx-RPE_subcellular_localisation-Unnamed_2333
Genes (5): NDUFS1 PSMF1 RAI14 RFC1 TAGLN2

Column: mmc3.xlsx-RPE_subcellular_localisation-Unnamed_2334
Genes (5): DCAF1 HDGF PGM2 SNTB2 SPCS3

Column: mmc3.xlsx-RPE_subcellular_localisation-Unnamed_2335
Genes (5): MTDH NES PARP4 PPT1 RPL30

Column: mmc3.xlsx-RPE_subcellular_localisation-Unnamed_2336
Genes (5): CDC42EP4 DGLUCY MAN2B1 NAXE TP53BP1

Column: mmc3.xlsx-RPE_subcellular_localisation-Unnamed_2337
Genes (5): PBXIP1 SGCD SMARCA4 SOD3 UBR5

Column: mmc3.xlsx-RPE_subcellular_localisation-Unnamed_2338
Genes (5): CYRIB GNL3 IGF2BP2 PMVK UBA1

Column: mmc3.xlsx-RPE_subcellular_localisation-Unnamed_2339
Genes (5): ADAR EPB41L2 FSCN1 HDAC2 TSPAN14

Column: mmc3.xlsx-RPE_subcellular_localisation-Unnamed_2340
Genes (5): CD9 ECHS1 IK UGP2 UQCRB

Column: mmc3.xlsx-RPE_subcellular_localisation-Unnamed_2341
Genes (5): API5 C4A GLRX3 PSME1 TUBB

Column: mmc3.xlsx-RPE_subcellular_localisation-Unnamed_2342
Genes (5): ATAD1 CAPN1 FECH GATAD2B TOP2B

Column: mmc3.xlsx-RPE_subcellular_localisation-Unnamed_2343
Genes (5): CAV1 CFL1 NFIC RNMT S100A13

Column: mmc3.xlsx-RPE_subcellular_localisation-Unnamed_2344
Genes (5): CKAP5 COG6 KRT18 S100A6 SRR

Column: mmc3.xlsx-RPE_subcellular_localisation-Unnamed_2345
Genes (5): ACTL6A CAMK2D CRYAB NCBP3 S100A7

Column: mmc3.xlsx-RPE_subcellular_localisation-Unnamed_2347
Genes (5): ANXA11 EXOSC8 FLG PUF60 RPL7

Column: mmc3.xlsx-RPE_subcellular_localisation-Unnamed_2348
Genes (5): ERMP1 HLA-B PKP4 S100A10 SERPINH1

Column: mmc3.xlsx-RPE_subcellular_localisation-Unnamed_2349
Genes (5): HMGA1 HNRNPUL1 LHPP PAFAH1B2 RAP1GDS1

Column: mmc3.xlsx-RPE_subcellular_localisation-Unnamed_2350
Genes (5): ASRGL1 GANAB RHBDD1 SNX27 TOR1AIP1

Column: mmc3.xlsx-RPE_subcellular_localisation-Unnamed_2351
Genes (5): AFDN BUB3 CELF1 EWSR1 PPL

Column: mmc3.xlsx-RPE_subcellular_localisation-Unnamed_2352
Genes (5): HNRNPF MAOA NXF1 SEC63 XRCC5

Column: mmc3.xlsx-RPE_subcellular_localisation-Unnamed_2353
Genes (5): CYB5R2 GPS1 GYG1 RTN4IP1 UBE2L3

Column: mmc3.xlsx-RPE_subcellular_localisation-Unnamed_2354
Genes (5): BDH1 ENO2 NAPRT OSTF1 TARS2

Column: mmc3.xlsx-RPE_subcellular_localisation-Unnamed_2355
Genes (5): ASH2L MDH1 RANBP1 RFC4 RPRD2

Column: mmc3.xlsx-RPE_subcellular_localisation-Unnamed_2356
Genes (5): ACSF2 DYNLL1 PGAM5 PTPN11 TIAL1

Column: mmc3.xlsx-RPE_subcellular_localisation-Unnamed_2357
Genes (5): HNRNPA3 MAVS PREP PTN ZC3H11A

Column: mmc3.xlsx-RPE_subcellular_localisation-Unnamed_2358
Genes (5): CDK5RAP3 HK1 PDK1 SV2A TUBB4B

Column: mmc3.xlsx-RPE_subcellular_localisation-Unnamed_2359
Genes (5): ACTA2 HNRNPA1 STT3A UFL1 ZCCHC8

Column: mmc3.xlsx-RPE_subcellular_localisation-Unnamed_2360
Genes (5): FKBP9 PALM PEX11B RPL6 SERPINA3

Column: mmc3.xlsx-RPE_subcellular_localisation-Unnamed_2361
Genes (5): CHERP ILF3 NME1-NME2 PHGDH SUMF2

Column: mmc3.xlsx-RPE_subcellular_localisation-Unnamed_2362
Genes (5): BCAS2 ME3 NDRG1 NRF1 PRDX6

Column: mmc3.xlsx-RPE_subcellular_localisation-Unnamed_2363
Genes (5): DKC1 GPI PCDH7 SPINT1 TSPAN8

Column: mmc3.xlsx-RPE_subcellular_localisation-Unnamed_2364
Genes (5): FNDC3A ME1 NCCRP1 PICALM TBL1XR1

Column: mmc3.xlsx-RPE_subcellular_localisation-Unnamed_2365
Genes (5): AASS CAND1 DHX30 GSTO1 NUP43

Column: mmc3.xlsx-RPE_subcellular_localisation-Unnamed_2366
Genes (5): ATP5PB NCEH1 PLXNA1 SNRPD2 TMED7

Column: mmc3.xlsx-RPE_subcellular_localisation-Unnamed_2367
Genes (5): AP1G1 DAG1 EPN1 PYCR2 SLK

Column: mmc3.xlsx-RPE_subcellular_localisation-Unnamed_2368
Genes (5): ATP6AP1 G6PD GPX1 HTATSF1 KRT77

Column: mmc3.xlsx-RPE_subcellular_localisation-Unnamed_2369
Genes (5): C2CD5 HYDIN PNPLA6 PPM1G RBM15

Column: mmc3.xlsx-RPE_subcellular_localisation-Unnamed_2370
Genes (5): CELF2 DNASE1L1 FOLR1 PLD1 WDR26

Column: mmc3.xlsx-RPE_subcellular_localisation-Unnamed_2371
Genes (5): ERGIC1 FERMT2 FLNA RFC5 SUDS3
